Gene lists read by software from the paper's tables and supplementary files (Rummagene). Names were converted to human gene symbols, whatever the organism studied; row order is not kept.

Genes (15): IGF1 IGF1R IGF2 IGF2BP1 IGF2BP2 IGF2BP3 IGFBP1 IGFBP2 IGFBP3 IGFBP4 IGFBP5 IGFBP7 VIP VIPR1 VIPR2
Column: IJG2025-5574292.nxml-Table_1-Gene_name; IJG2025-5574292.nxml-Table_4-Unnamed_0; IJG2025-5574292.nxml-Table_6-Sequence_name; IJG2025-5574292.nxml-Table_7-Sequence_name; IJG2025-5574292.nxml-Table_8-Gene_name

Genes (10): IGF1 IGF1R IGF2BP1 IGF2BP3 IGFBP2 IGFBP3 IGFBP4 IGFBP7 VIP VIPR1
Column: IJG2025-5574292.nxml-Table_5-Gene_name

Paper: PMC12129614
